Paper: PMC13769115
Source: Rummagene, which extracts columns of genes from supplementary tables. Genes are given as human symbols even where the study used another organism, and not in the table's order.

Column: mmc1.docx-0-Genes
Genes (6): ALPL FGF23 GAPDH SPP1 TNFRSF11A VDR
